Paper: PMC3978448
Source: Rummagene, which extracts columns of genes from supplementary tables. Genes are given as human symbols even where the study used another organism, and not in the table's order.

Column: bcr3567-S3.xls-Sheet2-Unnamed_1
Caption: (n = 199) and validation (n = 75) cohorts previously reported [22]. Eleven genes (CXCL1**3**)  Additional file 3: Table S3Results from the univariate and multivariate Cox proportional hazard modeling of the previously reported [21] pooled training (n = 199) and validation (n = 75) expression microarray datasets used in the prioritization of the Buck-14 signature genes into the Buck-4 signature. Boxes with P-values <0.15 are highlighted in yellow. Names of high priority genes are highlighted in red  Click here for file
Genes (13): MATN1, CXCL13, SSX3, RGS4, AGFG2, HAPLN1, EXOC7, ABO, RFX7, PRRG3, PRTN3, CLIC5, ZNF3

Column: bcr3567-S1.xls-Sheet1-Unnamed_1
Caption: RNA extraction and RT-PCR gene expression assays followed our previously described methods [**1**]  Additional file 1: Table S1Sequences of primers used in the multiplexed RT-PCR assays for signature gene assessment  Click here for file
Genes (17): SSX3, RFX7, RGS4, PPIG, XCL2, LY9, CLIC5, MATN1, EXOC7, SPP1, ZSCAN21, ABO, NUP214, CXCL13, C1QA, PRRG3, HLA-F

Column: bcr3567-S4.xlsx-Sheet1-Number_of_Samples_with_Undetectable_Expression_Levels
Caption: Figure 2 shows a heatmap of the RT-PCR assayed expression levels of the Buck-1**4**  Additional file 4: Table S4Table tallying the number of missing RT-PCR ΔΔCT values within each gene signature by sample source  Click here for file
Genes (18): XCL2, RGS4, PRTN3, SSX3, ABO, PRRG3, AGFG2, CXCL13, C1QA, MATN1, SPP1, LY9, CLIC5, HAPLN1, RFX7, TNFRSF17, ZSCAN21, EXOC7

Column: bcr3567-S5.xlsx-Sheet1-Unnamed_0
Caption: individual outcome predictors, only three of the RT-PCR measureable IR-7 and Buck-4 signature genes (CLIC**5**)  Additional file 5: Table S5Prognostic significance of individual RT-PCR measured signature genes in FFPE cohort assessed by univariate Cox regression analysis  Click here for file
Genes (8): C1QA, CXCL13, SPP1, LY9, CLIC5, TNFRSF17, RGS4, XCL2
